Paper: PMC9195300 (part 2 of 2)
Source: Rummagene, which extracts columns of genes from supplementary tables. Genes are given as human symbols even where the study used another organism, and not in the table's order.

Column: DataSheet_4.xlsx-WT_LSMMG-infec_vs_Control_infec-Unnamed_1
Caption: uninfected cells at all time points ( Figure 5A ; Supplementary Datasets 2 – **4**)  Click here for additional data file
Genes (1836): ZNF638 PLEKHA6 RPL13 ARL14 ANTKMT TAF4B GNAL ZNF524 TLE5 DEDD2 DBNDD1 NDUFS8 GNB2 RAPGEF3 PTPRZ1 NAE1 COX6B2 COQ3 PRMT3 LAS1L PEDS1 PER1 SEMA4G QPRT INAVA RAB30 MARVELD3 NDUFB10 PDE4C GNG7 SH3BGRL3 RECQL CUL3 PUS3 ZBTB26 TLCD4-RWDD3 MTREX RP2 CRYZ CEP170B SPHK2 MICAL1 MUS81 CLDN3 SLC10A2 CEP20 SLC10A7 DHRS3 MAP3K11 CCL15 DHX36 CA9 BLOC1S1 RARA NR1D2 GPR34 DDX1 MRPS21 CAPN1 RPS6KA4 DGCR2 PXDC1 RPS19BP1 CMTM7 VKORC1 NR1H2 UBTD1 ATPSCKMT HEPHL1 FAM219A ESF1 ZNG1B ECI1 POLR2J SMIM26 HS6ST1 PYCR2 PWP1 CYP2F1 NBN KRT8 H3C12 EIF5B FBRS ARL4A RND3 KATNBL1 CD300C ATP6V1C1 GEMIN2 SCOC AP1AR GGA1 UBE2W KDELR1 MRTFA CAND2 ZNF574 CCNC RPLP2 PCDH1 TDP2 ADSS2 BCKDK DDX39A TREX1 JADE2 UCHL5 GDA PBXIP1 SEZ6L2 CREB3L4 EVA1B GLS DPM1 F13B TMEM222 ADGRE5 NNMT MYH14 SLMAP FKBP2 GABPA ZMIZ2 SEMA3F PAPOLA RTN4RL2 PXN AKAP6 PPP3R1 SMU1 GNA15 EIF4A2 AKT1S1 ARL6IP5 SHCBP1 POLD4 NCDN MRAP2 RTL8A C1orf35 GPX3 MPG PDCD10 C1orf122 CTSA TACC1 SH3PXD2A SYT7 PNRC2 FARSB EEIG1 MIOS CC2D1A LIPE FRMD4A BST2 UPK3A BIN1 TSKU CMIP NBPF11 PABIR2 MRPS17 JRKL SNRNP40 PRR12 NCOR2 PET117 FBXO8 MIA2 CFAP410 ZNF579 ZNF274 NDUFAF5 MAPK11 CEP250 KCNC3 H2AC13 TMEM258 PLIN4 DTX2 HMG20B MCRIP2 PLXNB2 SMC4 PIDD1 TMEM53 ZNF335 MRPL9 ADAM9 HMGN5 KLK11 CBLC CNOT12 AXIN1 RAP2B EVL CALM3 NELFA RARG TNIP2 MVD NRSN2 IL17RA SRRD CCDC78 SECTM1 KRT19 SLC38A12 EIF4E FBXL8 PLD3 ABCB6 HSH2D ZFP36 H1-5 RAC2 PLK1 LMF1 EXOSC9 TMEM150A CAAP1 IQCE S100A11 DCAKD RELA RPL29 IHH STRAP GRIN2B TRAPPC5 CAPN15 USP9X WNK4 IFT88 NIP7 E2F4 GNPDA2 TICAM1 TAF4 APOL1 SLF1 OTUD6B LTBP3 IFIH1 TUBGCP2 PHF21A TRIM23 ZNF649 KIAA1586 PPAT TTLL3 FOXP4 FAXDC2 PRKAR1B RAB1B WDR70 MYBL1 CREB5 PGAP2 NR1H4 UFC1 SDCBP2 TANGO2 LPIN3 SYNE4 CST3 CIP2A NUP88 LRP10 LRFN3 F2RL2 DNTTIP2 TFAM ELMO3 ZNF350 MPHOSPH6 NUCB1 SACM1L HYAL2 ZC3H7B CTNNBL1 TM7SF2 BAIAP2L1 POU2F3 HOXA4 SCARB1 RPL37A FKBP3 DUSP7 ADAP1 CNFN EIF2S1 RPL41 AURKAIP1 CCDC47 RPS10 PROSER3 TSTD1 CENPC NEK2 NUF2 PTPRH SETD1A TBL1XR1 WFDC2 RNF26 ZNF319 IGFBP6 H2BC15 MEF2D TTLL13 UBXN11 HDIP1 KIFC2 RPL36 TTC7A GPRC5C EPS8L1 EIF2S2 ZMAT5 EMD GGPS1 DHCR7 ZER1 CHADL AMD1 ART3 PLEKHH3 BRCA2 CIZ1 PIGQ SLC60A2 LAMTOR1 ZBTB45 HNRNPA1L2 CASZ1 MTERF1 MICU2 SIVA1 TNIP3 ATP6V0C UQCR11 NCKAP5L ZNF446 GMEB2 TCF3 COL18A1 RBM38 DEGS2 TUBA3D WRN VAC14 DVL1 CARD19 TKFC MMP24OS MGRN1 CCDC88B PTOV1 RAI1 PSMD3 MAF1 RCC1L NICOL1 HLA-A COL27A1 VPS8 LOC102724200 SLC30A5 NUP35 PLEC GLCCI1 ABCA2 RAB11B DDX10 ALG12 ERF TXNDC16 RNF139 MIIP MED15 PLCD1 HSPA6 TOMM40 KLHL4 DDHD2 DYNLT2B CHPT1 PPP1R13L ZC3H15 NHERF1 CD82 CLDN12 OGG1 MLF2 POLR1B HEXD BAIAP3 SPG7 SCAMP2 FGB DLGAP5 NAPA POLR2B LIN7A ARID4A H6PD KRR1 CAPZA2 MED25 TRAPPC12 CEP131 TRIM29 TRAPPC14 APOD CDT1 MFN1 MKNK2 RBMXL1 ELOF1 SF3B4 KMT2D MUC15 ACAT1 PRIM2 B3GNT2 ARHGEF17 ZFYVE21 PIN1 TBK1 CTPS1 KATNAL2 GALNT1 PRSS12 DPF2 CITED2 MOV10 UNKL ATG5 TBCB MRPL4 FAM53B H2AC12 UNC119 RAVER1 SKI SEC61A2 CDK4 ARRDC4 RAD51D PRPF38A SEH1L CROT ORAI1 PTBP1 SLC25A21 CLPP CYB5R4 CDC20 CAMSAP3 BLZF1 TIMP2 TRMT61B AOC1 DNAJB2 PLK4 PRDX1 BCAR1 MAPK8IP3 CROCC CDC50B ARG2 PSKH1 PHLDB1 CASP3 PCBD1 KITLG ADAM15 UNC93B1 CPM AGRN MYG1 AKR7A3 NACC1 TRAF3IP2 CCZ1B ARHGEF1 PPP1R3E PPP1R37 ANP32E CDC14A UFSP2 STK11 KCNAB2 COPE CDKN2A RGP1 RRM2B UGCG ZFAND1 SLC5A9 PACS2 TRIOBP RPS15A TSEN2 PSCA BBLN RBM7 MRPL41 NAP1L1 FGFR1OP2 PSMA4 RRP12 ALDH3B1 MRPS16 PLBD2 IDUA EXOC5 LACC1 NFIC DYNC2LI1 ANKRD37 FURIN LIN7B ZMPSTE24 PLPP2 NDUFB1 FGF19 MPHOSPH10 CXCL8 RAD17 YIF1B PTK6 NFKBIE PCDH20 GTF2H2C_2 COX7C TRMT2A PTGES3L-AARSD1 TUBGCP6 H2AC15 CLP1 RINT1 CLCN6 ENY2 SF3B1 SNAPC4 ARL15 UCP2 CWC15 OTUD5 RBP4 UBA3 MRFAP1L1 CD36 THRA METAP2 CRIPT MFAP1 EMC2 VWA1 IMPA1 PANX2 HOXB2 RUMY3 NUCB2 SSH3 NXT2 NDUFC1 TMX3 SPDEF TMEM54 ITM2C IBTK TRPV1 PSMD14 PHYKPL SPSB1 WNT7B DEAF1 HSPB1 H2AX VSTM5 SERINC1 SPMIP6 EPHA6 VRK1 CFH NCLN POLR3G GSTCD CCDC120 NAT9 SIPA1L3 DKC1 ATP6V1D EFHD2 FIZ1 CCDC85B ZNF215 DLAT MCM6 GFM2 IDI1 NFXL1 YPEL3 RPL18A ABHD10 CMTM6 DHRS7 CLSTN3 DNA2 CDC23 ZBTB7B WDR3 ARAP2 IL1R1 CXCL1 ERBB2 REEP6 RIPK3 PFDN2 POLQ KANSL2 ACSF2 FAM222A DENND2C IQSEC2 NDUFAF3 HAT1 EDEM3 GRINA SH3BP5 SMC2 DLD TRAPPC6B PRKAB1 AP2S1 CHCHD7 NSUN2 STOML1 POR BCAT2 MTBP LRRC41 C19orf53 HARBI1 MICALL2 CD68 GIPC2 RAD21 RNPEPL1 BZW1 FKBP8 CCT6A CFL1 PPL RPS28 PRPH2 TATDN1 CCT5 RWDD4 OMG MTHFR MXD4 UCKL1 S100A4 GMFB CSNK1G2 USP14 CLDN4 CNPY1 CCDC9 TTI2 ZBTB7A IL34 HLA-C NRBP2 TOR2A GPN3 ERI1 PHTF2 ZBTB6 TACC3 ZNF799 JAM3 GTF2B PTGFR NHSL3 ZWILCH SHISA5 SLC38A10 TIMM23B ACSS2 CRAT KIF23 FAM111B KCTD3 RRAGB HINT1 FBXO2 USP15 C9orf40 MANF ADAM8 RDX ZNF787 SMCHD1 PLSCR1 CUTC SLC16A3 CD320 HOOK2 IKZF4 MRPS34 TMEM223 RABL6 SLC25A10 GSKIP CDC6 SDR42E1 BMP4 COL4A2 B2M MAN2B2 SLC19A2 BTAF1 DTYMK PTGES2 COXFA4L2 HSPD1 NUP160 LIG1 H3C3 KMT5C NOL3 KIAA0586 UPF1 AHCTF1 BIRC2 DVL2 ZBED8 CDC7 GALE CEMP1 RTKN PIGA ACTL6A SH3BP1 GRB7 SH3GL1 TXNL4B GAA ASIC1 HENMT1 PPP1R16A CUEDC1 LRP1 FBXL15 NUP107 PSD4 SMPD3 TMEM170B PDGFB IFRD1 PTRHD1 MPI HES1 GPI SLU7 ECHDC3 SLC75A1 RAD51AP1 RPS11 ZFP41 PML THEM6 GLMN ACP1 ITGB4 CHST12 RAB20 TRPT1 BORCS7 SEMA3B HSF1 FBLIM1 MIDN TPR HSP90B1 MAP4K2 OSTF1 TMUB1 DAG1 LRPAP1 SLC2A4RG EXOG SEMA4B SERPINB3 SMG9 ZNHIT6 NEDD1 ARPC4 CLIP3 SYVN1 MAPK7 CDC42EP2 PIERCE2 LINGO1 PARP12 RTN4R NCALD HS6ST3 RRAS ATIC MATR3 PYCR1 BACH1 TRMT5 ZMYM3 MOB2 ATP13A3 PFKFB4 CANT1 WIZ CABLES2 POLR1F NPM1 PTMS PLEKHJ1 H3C2 PIM1 KIF18A TCOF1 CEP128 ZNG1A SERF2 TNNI2 KCNH2 ATG9A CGGBP1 ZNF224 DMTN ETHE1 ACADM DAAM1 TAX1BP3 TMEM167B NSMF UMPS DENR TXN2 SACK1C TIGD1 HGS NAA20 MIER2 MAP2K2 SLC39A4 ALG3 SLC18B1 NPIPB5 EFNA2 PMS1 KCTD9 ARVCF EIF1AX EPS8L3 ATP6AP2 RPL28 POLM DNAJB14 PDK2 TTYH3 LAD1 VPS4A ZNF367 FAM3D MCM5 ZBTB48 PPDPF MARK4 SRSF7 RNF181 LHPP RAD23A TINAGL1 R3HDM4 ZFPM1 CRACR2B TRIM65 ENTPD2 ATP5F1D SLC12A9 HMGB3 JUNB MGAT4B GAN TIMCC TAF10 FAM177B CDC37 HOXB8 MARK2 C1QTNF6 TRAK1 COX8A STXBP3 REPIN1 BLVRB SLC4A7 BOK PLEKHG2 NFATC4 PKHD1L1 METRN EPHB4 RIOK2 ATR PRORP ZNF891 NAA60 FILIP1 THSD1 RIPOR1 TMEM160 GCOM1 EIF2B3 CARD9 H3-3B DYNLT3 NPDC1 NOL12 IRF3 CCDC107 F8A1 SACK1G HID1 UBASH3B CTSD PMPCB PPIP5K2 MISP CCDC32 PDE2A SLC66A1 PABPN1 SPEG SLC7A5 CASP6 RPL30 FAR1 SNX6 PLXNA3 NR2F6 PDK4 OBSCN BRD4 TRIAP1 UPK3BL1 NISCH TRIB3 CBX4 LMNA P4HTM SMIM29 IQCN NCAPG POLR2L TRPM4 SMC5 IL18BP BTBD1 MRPL1 XPO1 GRN PLCB3 EVI5L SHQ1 UTP6 HCFC1R1 TRDMT1 TUBG1 EPAS1 LTV1 GPR146 NDUFB7 CIC NAALAD2 SWSAP1 TNRC18 BIN2 ZNF703 PYROXD1 COX17 LBR IDH3A NYNRIN HOOK1 BCL9L BCCIP SNRPA NOC3L JAZF1 TP53RK GCSAM SPINT1 DAB2IP ATP6V0E2 NDUFB4 GTF2IRD1 RUSC1 PPM1A MAZ PBK SLC19A1 S100A6 TMEM267 BAIAP2 PRAP1 CAPS DCP2 MZT1 TYW3 NT5C3A C21orf91 HIGD2A GCHFR SLC29A4 ASF1A RHOD RBCK1 GIGYF1 ST6GALNAC6 ODC1 H2AC17 SUCLA2 SPAG4 TRMT13 FASTKD4 MRPS2 MTFR1 C4orf46 BCAS2 ARHGAP8 RCBTB1 STARD10 RCAN1 BICRA MRPL55 PIR SDCBP UBL7 DGAT1 TMEM70 ZNF324B PAXBP1 SCX MPZL3 PLS1 PLIN3 RPAP1 LIN37 EFNA1 DNAJA1 NBEAL2 CHCHD3 PPIL3 PSMC6 CEBPD CYP3A4 CHERP ZNF654 MYO1B ZC2HC1A TMC8 UTP18 ZFX SMIM3 WDR45 IDH3G GPAA1 CYP3A7-CYP3A51P SACS ARL6IP4 PAQR3 SNX2 LRFN4 CFAP97 FSTL3 TAF1B UQCR10 H2AC6 CHRNB2 ALKBH7 MTIF2 BSG ALDOA PLAA RPL35 FBN2 RITA1 SETD1B ZNF284 MGAM2 UTP20 AMPD2 GSN LACTB SHKBP1 SUN2 PRKACA TERB1 EPS8L2 DOT1L FAM89B H1-10 PKIB SLC29A2 CLK1 NOL8 ITGA3 SYNPO PHPT1 ZNF697 CTNNAL1 KPNA5 CEP112 CIB1 PPWD1 VPS33A STARD4 PGPEP1 RPL38 SPNS2 RPS19 H2AC20 BTBD10 CREB3L1 SDR16C5 BACC1 RPUSD1 ESPL1 DMWD CPOX CDA SOCS3 NEMF GJB6 IGSF9 G6PD CRB3 GRSF1 STT3B TRMT10C FASTK PLEKHA7 NXPH4 KIT CBX7 HSD17B3 H2AC16 RPF2 CLCN2 NHERF2 LRRC27 YDJC CYP2S1 EXTL2 D2HGDH MAMDC2 UBE2V2 PRSS8 SMIM13 CHLSN NQO2 CDC73 OVOL1 FOSB RARS1 MRPL57 EED SMIM24 UBTF MAD2L1 EPHA2 FGFRL1 DNAJC10 TMEM37 SLC6A8 RPS6KA5 ERGIC2 JUP PGAP6 KRT80 EFNB1 RRP15 DHX15 SLC25A14 ZMAT3 GRK6 FAM241A MLST8 FASN TMEM179B BGN EGF ZNF300 RWDD2B SREBF2 ARAP1 HELZ2 CD151 BBC3 BRI3BP TMEM184B MUC1 UBXN6 ZNF580 KCNK6 SLC25A22 UBA5 CCDC144A RMI1 RIOK1 SSX2IP KDM4B ATP2C1 TRAPPC6A ISG20 PI4K2B EFHB MTF2 PRR36 PTGS2 STAG2 TBC1D31 TMEM184A KLHDC8B PPP2R3C HOXB4 NODAL CCDC38 LASP1NB VEGFB SOX13 H1-4 HPCAL1 ZNF865 PHOSPHO2-KLHL23 NDUFB11 CCDC74A DNAL4 CSF1 RHOG WDR47 PRKCSH HEXIM2 SESTD1 ECT2 VWA5A IFT81 NDOR1 NECTIN2 RAB11FIP5 ELMOD2 UBXN8 C11orf58 PPP1R35 SLC35B3 TMEM109 CTBP1 ARID3A LRPPRC UTP15 RHBDD3 TMUB2 CCT8 KIF20B PFN1 CLMB CRYZL1 USP1 MTSS2 MMP13 IFT56 HYI FOXO4 KMO CTDSP1 RUSF1 ROCK2 TGM2 TMEM259 MAPRE3 TEX14 COASY AAMP CYCS BORA RNASEK PNPO TBX10 EPN1 EEF1AKMT1 TMEM94 AJUBA DDR1 LRRC61 UQCRC1 MOCS2 ZNF444 NAT14 OMA1 ZSWIM4 ARF1 NUDT3 C3orf80 TRAF7 RNF208 ZFYVE9 TMA7 KLHL7 ARMC8 ATN1 FOXRED2 LACTB2 GAL3ST1 EIF3M EDRF1 FOXH1 ASCL2 H2AC21 LIME1 GTF3C5 ST6GAL1 ACTB IRF1 GDF15 PLET1 RPS27 CRNKL1 DDA1 TMEM214 GPX4 PLXNC1 PLXNA1 NIBAN2 RPLP1 DRG1 ANGPTL5 NMT2 DCAF13 CFAP206 SLC4A4 RPS29 FA2H IFIT1 PRCC CNOT3 DBP PLXND1 EMC10 BBS9 OAF DNAJA2 CD74 MMP15 TPRA1 GPC1 DGCR6L SRP9 SCAF1 TSC22D4 MYH9 HDHD3 POU2F2 COQ7 HDAC2 MRPL36 NPIPB11 SREBF1 PLXNB3 C19orf33 SSBP4 C9 CHD1 CLUH ZNF443 CX3CL1 NCK1 SIM2 ANKRD52 RAP1GAP SRC INF2 NETO2 NME3 MTA1 RBM42 GIMAP2 RABGGTB TMEM64 CRPPA TBC1D9B GPBP1 ZCCHC10 SNX22 LZTS2 ZNF174 HECA TRMT61A TECR CDK2AP2 NUMA1 CENPK WAPL MBD6 KIF14 ABHD5 CWF19L2 RRBP1 DIAPH3 TMEM125 DMBT1 HOXA6 BCL3 ETFB OSGIN2 GAK MTMR6 IFI6 SUPV3L1 NECTIN1 CHP1 H3C11 UPK3B ATP5MF TMEM129 METTL18 FXN CEBPZ TXK ACTR6 BMF GNAI3 STK40 ATOX1 SPP1 RGS19 CETN3 ACAT2 POLA1 ADAM28 FANCM SARNP SNRNP27 ZNHIT2 RHBDF1 SIGIRR CEP295NL HES4 WDR18 IL15RA PSMA6 MATCAP1 RPS16 TSN ZNF695 NCK2 RPL23 TSPAN17 HOXC6 SLK NFIX ARHGDIA TXNDC11 GLMP ORC4 CTBS MPST GRK2 FCGRT NUDT9 KIF3C RNF14 TMEM175 SELENBP1 VPS26A MYO7B LGALS3BP ENPP4 ATG3 CYB5R3 ZNF385C SCAP LGSN SPDL1 NDST2 CAPNS1 PNPLA2 PHGDH ATRAID FZR1 CXXC5 GTF2F1 SERINC2 S100A13 ST14 TRA2B COMTD1 SUPT16H INAFM1 PLA2G4A MXD3 C2orf92 JOSD2 NAXE OST4 PCIF1 ATG4B FKBP11 G6PC3 FAM193B ZNF526 ENG PALM3 LIMS2 SPCS3 RTCB SORBS3 TRIM3 PHF14 THAP8 LRP5 U2AF2 PRADC1 ADAMTSL5 SST RS1 TIAL1 RAB40C KLB FKRP NTSR1 GNG5 SPN FGF11 C1orf210 CLASRP ZNF559 PACS1 CMTM1 CHORDC1 ABHD13 RAPGEF2 IGF2 RHBDD2 EHD2 RPL37 DDX3X DSCC1 HNF1B VMAC MAP2K7 ATXN2L DLGAP4 MTFP1 PTPRF INKA2 GPAT3 MNMIP1 ZC3H12A PRPF18 TCN2 ADRM1 PARPBP BCL2L2-PABPN1 SNCAIP MCAM MRPL18 TAF5 AGFG2 EIF5A USP47 LAGE3 TVP23B PSMA3 HCFC1 RAB5C ZDHHC12 KIF18B DCAF4L1 FAM131B RPL31 XRCC4 IL1B URM1 GPR137 TMX1 TIPIN PGAP3 TPK1 SP2 GNL3 XKR9 MANSC4 SCFD1 TNNC2 EIF3C FBXL14 CYP4F3 NSMAF PYCARD NRDC LMTK1 EPN3 LSR EEFSEC ESRRA PACRGL RFC3 GRIN2D WDHD1 NSUN3 KIFC3 FOS CTAGE15 HOXB6 RCHY1 CALCOCO1 HSPA9 FBXO30 C8orf82 THNSL1 SLTM NMB TNFRSF12A MAGED2 TNS2 EFNA4 CMTR2 TMEM250 STOX1 FAM13B TMEM150C NUP210 USP48 HSPG2 SCO2 EEF1A2 NDUFAF4 ARHGEF10L FAM110A WDR12 CCDC126 PHF1 ARFGAP2 NKAIN2 NWD2 DYNC2H1 PCNX3 DPM2 ART1 PGS1 PAK4 SMIM22 GHDC RCN2 GTPBP4 FASTKD3 HIBCH DUS1L SDAD1 WNT10A KREMEN1 EVPL RHOF CYBA CD276 KDM6B CAPN5 COQ5 LMNB2 RLIG1 MDK ZBED11 HPS6 FGG PLRG1 LUC7L2 NOL10 PITX1 PPP6R1 ULK1 PLSCR3 SHFL AP1G2 TSPO ANKRD9 SLC1A5 ECHDC1 TNFAIP2 HNRNPA1L3 CCDC18 TMEM9 TMEM80 ELL AP5Z1 PNKD SNX4 BICDL2 NTF4 ELOVL1 VSIG10L ZDHHC1 RALGDS MNT URI1 FASTKD5 TCF21 B4GALT2 H1-0 CA8 H2AC14 FIG4 RPS8 PHF19 NINJ1 SERPINE1 CSTPP1 POLR2E CCNJ RASA2 U2SURP NMU WFS1 SAMD4B STARD3 HOXB5 CYTH1 C6orf132 CRABP2 KLK10 C15orf61 FBXL16 SCP2 ECM1 UBLCP1 EHD1 ALS2CL USF2 IFITM2 PDIK1L AHNAK2 TBC1D17 PRKD2 AGPAT2 AASDHPPT DNASE1L1 TRAF4 TFF3 STRA6 SLC6A9 IGFBP2 TTC39B H2AC11 EDC4 TMEM39B MAN1B1 GIT1 DNAJC21 PIP5K1C CLIP2 PSMC5 NAMPT C11orf91 CLDN7 NFYB PLAGL1 IRGM DUSP23 HSDL1 CRIP2 ZNF668 ZNF622 IFT140 FUOM PCDHB12 TIMP1 RFXANK MFSD1 RBL1 KYNU ERG28 ST13 PIGZ UQCC3 STXBP2 PDLIM2 MTMR2 HMGA1 PTPN23 COL16A1 GNA13 TP53I11 ZNF567 ZSWIM1 PAAF1 AP3D1 PABIR1 PSMC1 FXYD5 FBXO38 KIF12 BRIX1 MAN2C1 XK MVP OPA1 ISOC2 ATP2B1 BBS7 BCAM CUL9 SIX5 MUC3A GUK1 LRGUK ENKD1 SGPP1 PIGK SCNN1A RNF6

Column: DataSheet_4.xlsx-hfq_LSMMG-infected_vs_uninfect-Unnamed_1
Caption: uninfected cells at all time points ( Figure 5A ; Supplementary Datasets 2 – **4**)  Click here for additional data file
Genes (80): SAA2 PLAT PIGR ASS1 IKBKE SPRR3 LCN2 CXCL2 NNMT RRP9 CASP1 POU2F2 SEMA7A S100A8 CSF1 TGFB3 S100A9 SERPINA3 CDH3 DMBT1 BIRC3 SPRR1A SPRR2A ZBP1 MMP7 COXFA4L3 ZC3H12C CXCL1 FGG ITGAM IL32 CEACAM5 MYO1B MUC12 PI3 HDAC9 SDC4 CXCL3 TNFRSF6B SOD2 NFKBIE SLC6A14 IL4I1 C4BPA TNFAIP3 STEAP1 CXCL10 NFKB2 TNIP3 FGB DUOX2 ZC3H12A FGA SOCS3 SECTM1 PTGS2 SPRR2D RELB IL1R1 CEACAM7 SPRR1B NACAD CXCL5 XDH MMP1 IL19 SERPINB3 ITGA1 CXCL8 SAA1 IL17C SLC26A4 NFKBIA ICAM1 CCL20 SERPINB4 SERPINB7 C3 SPP1 CXCL6

Column: DataSheet_4.xlsx-hfq_Control-infect_vs_uninfect-Unnamed_1
Caption: uninfected cells at all time points ( Figure 5A ; Supplementary Datasets 2 – **4**)  Click here for additional data file
Genes (25): ZC3H12A IL4I1 CCL20 C3 SPRR1A CEACAM7 IL32 CXCL8 CXCL10 CXCL1 MMP7 CXCL6 POU2F2 TNFAIP3 CXCL2 CXCL3 FAM47E-STBD1 SAA2 LCN2 RELB PI3 HDAC9 DMBT1 SAA1 SPRR1B

Column: DataSheet_4.xlsx-hfq_LSMMG_inf_v_Control-infect-Unnamed_1
Caption: uninfected cells at all time points ( Figure 5A ; Supplementary Datasets 2 – **4**)  Click here for additional data file
Genes (29): SLC26A4 CCL20 TGFB3 COXFA4L3 CASP1 CEACAM5 IL1R1 CXCL1 IL17C POU2F2 SOCS3 SERPINB3 FGA FGG NNMT CXCL8 DMBT1 MUC5B SPP1 PI3 CDH3 S100A8 SERPINB4 CXCL3 CTSL FAM47E-STBD1 CEACAM7 SPRR1A IL19
